Paper: PMC9387650 (part 2 of 2)
Gene lists read by software from the paper's tables and supplementary files (Rummagene). Names were converted to human gene symbols, whatever the organism studied; row order is not kept.

Column: LSA-2021-01297_TableS5.xls-PhiTis40_FDRpt1-Gene_Name
Genes (926): AADAC, AAGAB, AAK1, ABCA7, ABCB4, ABHD17C, ACBD7, ACOX2, ACSS3, ACTN3, ACTR3, ACTR3C, ACY1, ADAM32, ADAMTS7, ADGRA3, ADGRE1, ADGRE2, ADGRL3, AGA, AGPAT1, AKAP13, AKAP5, ALDH1B1, ALKAL2, ANAPC2, ANKEF1, ANKRD16, ANKRD24, ANKRD34B, ANKRD35, ANLN, ANP32A, ANTXRL, ANXA8, AOAH, AOC1, AP1G2, AP1M2, AP3S2, AP4S1, APIP, APOL4, ARFIP1, ARG1, ARHGEF35, ARK2N, ARL17A, ARL17B, ARMS2, ARNT, ARPC5, ARPIN, ARRB2, ARRDC1, ARRDC4, ARSG, ART3, ASAP1, ASB6, ASXL3, ATF2, ATG10, ATP1A4, ATP23, ATP6V0E2, ATRIP, ATXN1, ATXN7, AURKB, B3GALT5, B3GNT3, B4GALNT1, B4GALNT3, BACE2, BCL11A, BCL2L10, BCL2L2-PABPN1, BCL7A, BCO2, BDH2, BEST3, BICD1, BICDL2, BIN3, BLACAT1, BLOC1S2, BLTP3A, BLVRA, BMPER, BNC1, BNIP3L, BPIFC, BRWD1, BTN3A2, C18orf32, C18orf54, C4A, C6orf47, C7orf25, C9orf152, CABYR, CALM1, CALM3, CALML4, CALML5, CALML6, CAND2, CARD9, CARHSP1, CARMIL3, CARS2, CASP8, CASQ2, CATSPER2, CBS, CC2D1B, CCDC102B, CCDC152, CCDC171, CCDC32, CCDC50, CCDC57, CCL22, CCL26, CCL28, CCN6, CCSER2, CCZ1B, CD22, CD36, CD52, CD81, CDC42BPA, CDCA7, CDCA7L, CDH11, CDH15, CDH19, CDH23, CDH26, CDK14, CDK3, CDK6, CDK7, CDKN3, CEACAM21, CEACAM8, CEP164, CEP63, CER1, CES4A, CHMP3, CHMP7, CHODL, CHPT1, CHRNB1, CIB4, CIDEC, CINP, CKMT1A, CLCN1, CLCNKB, CLDN12, CLDN23, CLDND1, CLEC12A, CLEC12B, CLEC18A, CLEC1B, CLEC3A, CLEC4C, CLIP3, CLN6, CLN8, CLVS2, CMA1, CMIP, CNDP2, CNN2, CNTN1, COA1, COL16A1, COL18A1, COL24A1, COL4A4, COL6A1, COL9A1, COPG2, COPS3, COX20, CPA4, CPVL, CRBN, CREB3L2, CRIPTO, CRYBB2, CRYM, CRYZ, CSGALNACT1, CSTB, CTDSPL, CTNND1, CTU1, CXADR, CXCL17, CYB5A, CYP21A2, CYP26C1, CYP2U1, CYP4F11, DAP3, DCLK1, DDX1, DDX19B, DEMA1, DERL1, DGCR6, DHFR, DHRS12, DHX57, DIPK2A, DIRAS2, DLAT, DLEC1, DLEU7, DLG5, DLGAP1, DNAAF1, DNAAF11, DNAAF9, DNAJC10, DNAJC18, DNASE1L3, DNTTIP1, DOP1B, DPP8, DPYSL4, DRICH1, DTNBP1, DUSP15, DUSP18, DYM, DYNC2LI1, DYNLL2, E2F1, EBPL, ECHS1, ECRG4, EDC4, EEF1A2, EHMT1, EIF3F, EIF5A, EIPR1, ELOVL6, ELP2, ELP3, EML6, ENGASE, EOMES, EPB41L1, EPB41L4A, EPB41L4B, EPHA3, EPHX2, EPSTI1, ERAP1, ERBB2, ERICH3, ERLN, ESPN, ESPNL, ETFDH, ETS1, EVI2A, EXOC5, EYA2, FAHD2A, FAM117B, FAM135B, FAM167A, FAM177A1, FAM221A, FAM25A, FAM47E, FAM53C, FAT2, FBN2, FBXL12, FBXL8, FBXO27, FCHO1, FCRLB, FGB, FGF4, FGF9, FIGNL2, FIP1L1, FITM2, FOXA2, FSBP, FTCDNL1, GABPB1, GATD3, GDI2, GDPGP1, GFPT1, GGH, GGT6, GGTLC2, GHRL, GID4, GINM1, GLO1, GM2A, GMFB, GMPS, GNA15, GNAO1, GNAZ, GNG10, GOLGA8H, GOLGA8M, GOLGA8Q, GOLGA8T, GPA33, GPR160, GPR20, GPR65, GRAMD4, GRAP2, GREP1, GRTP1, GRXCR2, GSTM3, GSTO2, GTF2A1L, GZMK, H3-3A, HADH, HAUS4, HAVCR2, HBA1, HCAR2, HCAR3, HDIP1, HEMK2, HIBCH, HLA-A, HLA-B, HLA-C, HLA-DOB, HLA-DQA2, HLA-DQB2, HLA-F, HLA-G, HLCS, HMGA2, HMGCS2, HMSD, HNRNPK, HOMER3, HORMAD1, HOXA13, HOXD11, HPCAL1, HPGD, HRC, HRH4, HSD17B13, HSD17B4, HSD17B8, HTATIP2, HTRA4, HYAL3, ID4, IDH1, IFNAR2, IFT74, IGFALS, IGSF5, IGSF8, IKBKE, IL11RA, IL17RA, IL32, INPP5B, INTS5, IPCEF1, IQCB1, IRAK1BP1, IRX6, ISCU, ISG20, ITGB1, IVL, IWS1, JMJD7, KATNAL1, KAZALD1, KBTBD13, KCNIP3, KCNJ1, KCTD20, KCTD21, KDELR3, KIAA0319, KIF23, KIF2C, KIF6, KIR3DL1, KIR3DL2, KLF5, KLHDC4, KLHL25, KLK11, KLK12, KMT2A, KRR1, L1TD1, L3HYPDH, L3MBTL4, LACTB, LAMA1, LAMTOR4, LANCL1, LANCL2, LARP7, LCN10, LGALS2, LGALS7B, LHFPL4, LIAT1, LIF, LILRA6, LILRB1, LILRB3, LIPN, LRR1, LRRC37A, LRRC37A2, LRRC61, LRRC63, LRRC7, LRRCC1, LRRK1, LYPD3, LYSMD2, MAB21L4, MAD1L1, MAF1, MAG, MAGEL2, MAN2C1, MAP2K1, MAPRE3, MARK4, MBTPS1, MCC, MCFD2, MCM4, MCTP1, MDGA1, MED22, MEF2A, MFAP3L, MGAT4B, MGAT5B, MGRN1, MGST2, MICA, MICB, MILR1, MINDY2, MISP3, MMP28, MMUT, MORF4L1, MOSPD3, MPPED1, MPRIP, MPST, MPZL3, MRGPRF, MRM1, MRPL15, MRPL21, MRPL36, MSH4, MTA2, MTERF3, MTERF4, MTG2, MTHFD1L, MXD4, MXRA7, MYH14, MYL2, MYLK2, MYO1D, NAGA, NALCN, NAT16, NAV3, NBPF10, NBPF11, NBR1, NCAPD2, NDFIP2, NDUFAF1, NDUFAF2, NDUFAF4, NDUFC2, NDUFV3, NEBL, NEK11, NFIX, NFXL1, NIPSNAP1, NNT, NOL4, NPY1R, NQO2, NR1H2, NRTN, NSUN4, NTAQ1, NTF4, NTPCR, NUP50, NWD2, OAT, OGFOD1, OPN3, OR2A42, OR51E2, OSBPL7, OSCAR, OSER1, OSGIN2, OVOL2, P2RX1, P2RX4, P3H1, PABPC4, PACSIN2, PADI6, PAFAH1B2, PAFAH1B3, PAMR1, PAOX, PARD3, PARP10, PARP4, PARVB, PAXBP1, PAXX, PBX1, PCDH1, PCDHA13, PCDHA7, PCGF2, PCM1, PDHX, PDLIM7, PDRG1, PDSS1, PDZD8, PEBP4, PEG10, PGLYRP3, PGLYRP4, PGR, PHF19, PHYH, PIBF1, PIGH, PIK3C3, PLA2G12B, PLA2G3, PLCB4, PLCE1, PLEKHB2, PLOD1, PLOD3, PLPP4, PMEPA1, PMM1, PNPLA7, POLB, POLI, POMZP3, POU2F3, PPA2, PPDPFL, PPIA, PPIL2, PPIL3, PPM1A, PPP2R1B, PPP2R2D, PPP2R3C, PPP2R5A, PPP2R5E, PRELID3B, PREP, PRH1, PRIMA1, PRKCB, PRMT2, PRMT2IP, PRMT8, PRNP, PROM1, PRPH2, PRRC2B, PRSS23, PRSS36, PRSS8, PSAPL1, PSG5, PSMA3, PSMA6, PSMB3, PSMB9, PSME1, PSORS1C1, PTK6, PTPN2, PTPN21, PTPRM, PUS7, PWP2, PYROXD2, QRSL1, RAB20, RAB40B, RACGAP1, RACK1, RAET1E, RAET1G, RAI14, RALBP1, RAPGEF1, RARRES2, RBBP8NL, RBM11, RBM23, RBM4B, RDH10, REEP4, REEP5, RELN, REN, REPIN1, RETREG1, RFWD3, RGL4, RGR, RGS12, RGS3, RIF1, RIMBP2, RIN3, RMI2, RNF125, RNF148, RNF181, RNF222, RNF24, RNF38, RNF44, RORA, RPH3A, RPH3AL, RPL23, RPUSD3, RRAGD, RRP12, RRP15, RSPH14, RTKN2, RUNX3, RWDD1, S100A1, S100A12, S100A14, S100B, S100P, S1PR4, SAAL1, SACK1C, SAMD14, SCAF4, SCAMP2, SCN4A, SCRN1, SCUBE2, SEC16B, SELENOP, SERAC1, SERF1A, SERINC2, SERINC3, SERPINB12, SERPINB5, SERTM1, SETD9, SF3A3, SFN, SFRP4, SFTA2, SGSM1, SH3BP1, SH3YL1, SHISA5, SHISA8, SHKBP1, SHOC1, SIM2, SIRPD, SIVA1, SIX6, SKA2, SLC12A5, SLC12A6, SLC15A1, SLC17A3, SLC22A15, SLC24A5, SLC25A26, SLC25A40, SLC25A41, SLC25A42, SLC31A1, SLC35C1, SLC35D4, SLC35E2B, SLC35E4, SLC39A2, SLC44A3, SLC44A5, SLC45A4, SLC49A4, SLC5A1, SLC6A16, SLC71A2, SLC9A9, SLFN5, SMARCA2, SMG5, SMIM10L1, SMIM26, SMIM30, SMO, SMOC1, SMU1, SNAI3, SNRNP27, SNRPG, SNX6, SOCS6, SOST, SOX1, SOX6, SOX7, SPAG1, SPATA13, SPATA24, SPG21, SPHK1, SPINK13, SPINK8, SPINT3, SPIRE1, SPMAP2L, SPMIP6, SPTBN4, SREK1IP1, SRP72, SRPK2, SSH2, SSTR3, ST6GAL2, STAMBP, STARD6, STIM1, STOX1, STX2, SUFU, SUMF2, SYNE3, SYS1, SYT17, TAPBPL, TAS2R4, TBC1D19, TBC1D20, TCEANC2, TCF15, TCF7L2, TCFL5, TCP10L, TDRD5, TEKT1, TERF2IP, TEX29, TEX9, TF, TFF3, TGFB1I1, TGFBR1, TIAM2, TIMP4, TIPE3, TLCD5, TLE6, TLR10, TMBIM6, TMED3, TMEM106B, TMEM11, TMEM154, TMEM176B, TMEM182, TMEM205, TMEM230, TMEM272, TMEM52, TMEM80, TMEM8B, TMIE, TMOD2, TMPRSS13, TMPRSS9, TNFSF15, TNNI1, TOX4, TPPP, TRAM1L1, TRAPPC4, TRIM14, TRIM27, TRIM5, TRIM6, TRIM8, TRIOBP, TRIR, TRPM2, TRPV1, TRPV4, TRPV6, TSKS, TSPAN10, TSPAN14, TSPAN15, TSPO, TTPA, TUBA4A, TUFM, TULP4, TZMP1, UBA5, UBE2G2, UBXN2A, UCHL1, UCP3, UFM1, UGT3A1, UNC119B, UTS2, VAMP8, VAPA, VNN1, VNN2, VPS53, VWDE, WAPL, WBP4, WFDC12, WFIKKN2, WHAMM, WNT4, XDH, XKR6, YTHDF3, YWHAZ, YY1, ZCCHC4, ZDHHC11, ZDHHC11B, ZDHHC5, ZDHHC8, ZFAND2A, ZFP41, ZFP57, ZFP82, ZFPM1, ZGPAT, ZMAT2, ZNF107, ZNF135, ZNF181, ZNF213, ZNF248, ZNF250, ZNF273, ZNF33B, ZNF34, ZNF346, ZNF407, ZNF470, ZNF496, ZNF497, ZNF513, ZNF519, ZNF583, ZNF609, ZNF629, ZNF665, ZNF784, ZNF805, ZNF814, ZP3, ZSCAN31

Column: LSA-2021-01297_TableS7.xls-allbyallnoPEER_FDRpt1-Gene_Name
Genes (1055): A3GALT2, A4GNT, AAGAB, AANAT, AARD, AASS, ABCC4, ABO, ACADVL, ACCS, ACOT1, ACOT13, ACOT4, ACOT7, ACSM5, ACTN4, ACTR1B, ACTR8, ADA2, ADAM32, ADAMTSL2, ADAT1, ADCY2, ADGRL3, ADK, ADORA2B, ADPRM, AFAP1, AFDN, AGA, AGAP4, AGAP9, AGO1, AGPS, AIM2, AKR1B10, AKR1B15, AKTIP, ALDH8A1, ALX4, AMACR, AMDHD1, AMER2, AMIGO1, AMPH, ANAPC15, ANKH, ANKK1, ANKS1A, ANP32B, ANPEP, ANTXRL, AOC1, AP2S1, AP3S2, APBB2, APBB3, APIP, ARCN1, ARHGAP22, ARHGAP26, ARHGAP28, ARHGAP40, ARHGAP45, ARHGAP8, ARHGEF35, ARHGEF39, ARL17A, ARL17B, ARL2BP, ARL5A, ARLN, ARMC1, ARPIN, ARPP19, ART1, ART3, ART5, AS3MT, ASB4, ASB7, ATG10, ATG4C, ATOSB, ATP1A4, ATP23, ATP2B1, ATP2C2, ATP5PO, ATP7B, ATP9B, ATRIP, B3GALNT2, B3GLCT, B3GNT5, B4GALNT4, B4GAT1, BACE2, BACH1, BARX2, BATF, BCAS4, BHMT2, BICRA, BLTP3A, BPHL, BPIFC, BSPRY, BTG3, BTN3A2, BYSL, C10orf90, C11orf24, C17orf100, C1QTNF4, C20orf203, C2CD3, C2orf66, C4A, C4B, C4orf33, C5orf63, C7orf25, C8B, C8orf34, CALHM2, CAMLG, CAND2, CAPG, CAPN9, CASP7, CASP8, CATSPERB, CAV1, CAVIN2, CBLC, CBLN3, CBR3, CCDC116, CCDC122, CCDC125, CCDC144A, CCDC15, CCDC163, CCDC32, CCDC86, CCDC9B, CCL15, CCL26, CCN6, CCND3, CCZ1, CCZ1B, CD24, CD300LF, CD80, CD93, CDC16, CDK1, CDRT4, CELSR1, CENPP, CEP63, CERK, CERS4, CES1, CHIA, CHPT1, CHRNA3, CHRNA5, CHURC1, CINP, CKAP2, CLCN1, CLCNKB, CLDN11, CLDN8, CLEC12A, CLEC12B, CLEC18A, CLEC18C, CLEC1B, CLEC4C, CLHC1, CLK3, CLN6, CNGA1, CNPY4, CNTNAP3B, COA7, COG3, COG8, COL18A1, COL24A1, COL5A3, COL9A3, COLEC11, COLGALT2, COQ10A, COQ8A, CORO6, COTL1, COX7A2L, CPSF1, CRHR2, CRIPTO, CRYBB2, CRYM, CRYZ, CSMD1, CTAGE15, CTNND2, CWC15, CWF19L1, CYB561D1, CYP21A2, CYP26B1, CYP4F11, DAGLB, DAZAP2, DCLRE1A, DCTN5, DCTN6, DCUN1D2, DCUN1D4, DDT, DDTL, DDX28, DECR2, DEMA1, DES, DESI1, DGAT1, DGKQ, DHFR, DHRS4, DHRS4L2, DHX57, DLG1, DLG5, DMRT2, DNAAF1, DNAAF11, DNAAF3, DNAH11, DNLZ, DOK2, DOP1B, DPYSL4, DRC10, DSC3, DUSP11, DYNC2H1, DYRK4, E2F6, EBLN2, EBPL, ECEL1, ECI1, ECRG4, ECSIT, EDEM2, EEF1A1, EFCAB13, EFCAB5, EFHB, EFNA5, EIF4ENIF1, EIF5AL1, ELAC1, ELAC2, ELMO2, ELMOD1, ELP2, ELP3, EMB, EMILIN3, ENOSF1, ENOX1, EPB41L4A, EPB41L4B, EPB41L5, EPS15, ERAP1, ERAP2, ERF, ESPNL, ETFDH, ETV7, EXOSC6, EXT2, FABP7, FAM107B, FAM161B, FAM162A, FAM168A, FAM177A1, FAM20A, FAM221A, FAM227A, FAM228A, FAM3B, FANCA, FASTKD3, FBLL1, FBN2, FBXO27, FBXO33, FBXO42, FCAR, FCGR2B, FCGR3B, FCN2, FGB, FGF8, FGFR2, FGL1, FHIP1A, FHIP1B, FICD, FIGNL1, FLCN, FLT4, FLYWCH1, FN3KRP, FNDC9, FOXN4, FRMD6, FTCD, FTCDNL1, FUBP3, FXN, G6PC2, GABRA2, GABRA5, GADD45G, GAL3ST2, GALR1, GAS2L1, GATA5, GATD3, GDPGP1, GET1, GFOD2, GGT1, GGTLC2, GINS2, GIPC2, GLB1L, GLDC, GLDN, GLIPR1L2, GLO1, GLT1D1, GM2A, GNA11, GNAL, GOLGA2, GOLGA6L10, GOLGA6L4, GOLGA8N, GOLGA8O, GOLPH3L, GORASP1, GOSR2, GP6, GPC5, GPR17, GPR26, GPR35, GRIK3, GRK1, GRK4, GRPEL1, GRTP1, GSDMA, GSTM1, GSTM3, GTF2A1L, GTF2H2, GTF3C2, GTSF1, H1-7, H3C10, HAGH, HAPLN3, HASPIN, HCAR3, HDHD3, HDIP1, HEATR4, HEATR5B, HEXA, HEY1, HHIPL2, HJV, HLA-C, HLA-DMB, HLA-DOB, HLA-DQA2, HLA-DQB1, HLA-DQB2, HLA-DRB5, HLA-F, HLA-G, HLCS, HNRNPD, HOGA1, HOMER3, HORMAD1, HPCAL1, HRH4, HS3ST3A1, HSBP1L1, HSD17B12, HSD17B13, HSD3B7, HSPA4, HTATIP2, HYAL3, IFIT5, IFT74, IGF1R, IGSF5, IKZF1, IKZF4, IL17RA, IL17RC, IL32, IMPACT, INHBA, INPP5E, INTS10, IQCB1, ITGA4, ITGAD, ITGB2, ITGB3BP, ITPK1, JAG1, JRK, KCNIP3, KCNJ11, KCNJ15, KCNMA1, KCNS3, KCTD1, KHSRP, KIAA1217, KIF16B, KIF6, KIFBP, KLHDC4, KLHDC7A, KLHL10, KLHL25, KLHL26, KLK11, KLK12, KLK5, KLKB1, KMO, KNOP1, KRI1, KRT13, KRT2, KRT24, KRT4, KRT6C, KYAT1, L1TD1, L3HYPDH, L3MBTL2, LAMTOR2, LARGE1, LAT, LCN12, LDAF1, LDAH, LDHC, LGALS2, LGALS7, LGI4, LIAT1, LIF, LIN54, LIPG, LIPN, LMOD2, LPA, LPXN, LRCH1, LRRC37A, LRRC37A2, LRRC49, LRRC61, LRRN1, LURAP1, LYNX1, LYSMD4, MAD2L1BP, MAEA, MAML2, MAN2C1, MAP1LC3C, MAPK3, MAPK8, MAPK8IP1, MAPT, MARS2, MAST2, MASTL, MAT1A, MBD1, MBIP, MCEMP1, MCFD2, MCM8, MDGA1, MEAF6, MESP1, METTL14, METTL18, METTL27, MFAP3L, MFN2, MGAT5B, MGRN1, MICA, MICB, MIF, MIPOL1, MLEC, MLX, MMP16, MOCOS, MPC2, MRGPRE, MRI1, MRPL21, MRPL28, MRPL36, MSH4, MT2A, MTAP, MTERF4, MTHFD1, MTHFS, MTHFSD, MTRF1L, MUC20, MXD4, MXRA7, MYO5C, MYO9A, MYOC, MYRFL, NAPG, NARF, NARS2, NAT16, NBPF10, NBPF3, NCR3, NDFIP1, NDUFA10, NDUFAF1, NDUFAF6, NDUFV3, NECAP1, NEK3, NELL2, NEU1, NEURL2, NEXN, NFXL1, NGEF, NIPSNAP3A, NLRP1, NLRP2, NMUR2, NOL10, NOS2, NOTCH4, NOVA1, NOXRED1, NPC1L1, NPHP4, NPIPB15, NPRL2, NQO2, NRG1, NRIP1, NRN1, NRP2, NSA2, NSUN2, NT5C3B, NTAN1, NTAQ1, NTN1, NTPCR, NUAK2, NUBPL, NUDCD1, NUDCD3, NUDT2, NUP153, NUP42, NUP88, OBSCN, OLFM4, OPN4, OR5K2, OR7A5, ORMDL2, OSTM1, OXCT1, P4HA3, PAAF1, PADI6, PAK5, PAPLN, PARP6, PCDHB11, PCDHB16, PCDHB8, PCDHB9, PCDHGB3, PCGF3, PCNA, PCP4, PCSK5, PDE4A, PDE8B, PDK1, PDZD8, PDZRN4, PEBP4, PEX2, PGLYRP4, PGM5, PGPEP1, PHACTR3, PHF21B, PIAS1, PIGP, PILRA, PILRB, PIM1, PITPNB, PKD2L1, PKNOX1, PLA2G4C, PLAGL1, PLCG1, PLGRKT, PLIN5, PLXDC1, PMS2, PNKD, PNLIPRP1, PNMA8A, PNPLA3, POFUT4, POLB, POLI, POLR1D, POLR2J2, POMZP3, PON2, POU5F1, PPARA, PPCS, PPDPFL, PPIE, PPIL3, PPP1R1C, PPP2R1B, PPP2R5B, PPP6R2, PRDM15, PRDX6, PRELID3A, PRH1, PRKCB, PRMT2, PROB1, PRPF31, PRPF4, PRPH2, PRR4, PRXL2A, PSMG4, PSORS1C1, PSORS1C2, PTGR2, PTGR3, PTH2R, PWP2, PXYLP1, PYROXD2, QNG1, QRICH2, QRSL1, R3HCC1, R3HCC1L, RAB11FIP4, RAB27B, RAB40B, RAB6C, RAD9B, RADIL, RAET1G, RAF1, RALY, RANBP3L, RASAL1, RASD2, RBL2, RBM14, RBM18, RDH13, REEP1, REPIN1, RFWD3, RGPD8, RGS19, RGS6, RGS7BP, RMC1, RMI1, RMI2, RNASEH2B, RNF150, RNF152, RNF182, RNF185, RNF224, RNF31, RNPEP, RPH3A, RPH3AL, RPL17, RPL36AL, RPL9, RPP21, RPP25, RPS17, RPS19BP1, RPS26, RPS6KA2, RPSA, RRP1B, RXFP2, S100B, SACK1B, SAP25, SART3, SAXO2, SCAMP2, SCGB3A1, SCN9A, SDC3, SDCBP, SDCCAG8, SDK2, SDR9C7, SEC14L6, SEC22C, SEC23B, SEC31B, SECISBP2, SELENOH, SEMA4B, SEMA5B, SENP7, SERF1A, SERGEF, SERINC2, SERPIND1, SETD1A, SETD9, SF3A3, SFTPC, SFTPD, SFXN4, SGCA, SGSH, SGTB, SH2B1, SH2D3A, SH2D4B, SH3BGR, SH3GL2, SH3YL1, SHC2, SHISA2, SHOC1, SHPK, SHTN1, SIAE, SIGLEC12, SIM2, SIRPB1, SIVA1, SLAIN1, SLC12A5, SLC23A1, SLC23A3, SLC25A30, SLC25A38, SLC25A40, SLC25A41, SLC26A2, SLC26A8, SLC27A4, SLC28A2, SLC2A8, SLC2A9, SLC35E2B, SLC35E4, SLC38A9, SLC39A4, SLC44A5, SLC47A1, SLC52A1, SLC5A4, SLC5A9, SLC67A1, SLC68A1, SLC6A7, SLCO4C1, SMARCB1, SMG5, SMIM35, SMOC1, SNAP25, SNN, SNRPA1, SNTB2, SNX10, SNX19, SNX22, SNX31, SNX32, SOHLH2, SPATA13, SPATA6L, SPATC1L, SPC25, SPDEF, SPDYE6, SPEF2, SPG21, SPINK2, SPIRE2, SPNS2, SPRYD3, SPTLC2, SPTSSB, SRD5A3, SRGAP3, SRPRB, SRR, SRXN1, ST7L, STAB1, STAP2, STARD3NL, STEAP1, STEAP2, STING1, STK33, STMP1, STN1, STON1-GTF2A1L, STX18, STX2, SUFU, SULT1A1, SULT1A2, SULT1C2, SUMO3, SYCE1L, SYN2, SYNE1, SYNRG, SYT1, SYT17, TAC3, TACSTD2, TADA2A, TAF1C, TAGLN, TAMM41, TAPBPL, TARS1, TARS3, TAS2R4, TBC1D19, TBC1D23, TBC1D3L, TC2N, TCERG1L, TCFL5, TCTA, TDRD5, TEKT5, TEN1, TF, TFAM, TFIP11, TGFB1, THOC5, THUMPD3, TIGAR, TLCD2, TLCD3A, TMEM126B, TMEM132D, TMEM167A, TMEM176A, TMEM176B, TMEM220, TMEM232, TMEM255B, TMEM273, TMEM38B, TMEM63C, TMEM80, TMEM86A, TMEM8B, TMEM9, TMTC1, TNNI1, TNRC6B, TNS1, TOR1A, TPM2, TPRN, TRAIP, TRAM1L1, TRAPPC10, TRAPPC4, TRIM26, TRIM27, TRIM34, TRIM4, TRIM59, TRIM65, TRMO, TRNT1, TRPM3, TRPT1, TSKS, TSPAN15, TSPAN33, TSPO, TSTD1, TTBK2, TTC12, TTC21B, TTC3, TTC9, TTF2, TTLL1, TUBB2A, TUBB6, TULP1, TUSC1, TWNK, TYW1, U2AF1, UBE2D1, UBP1, UBXN2A, UCHL1, ULBP1, UPK1A, UPK3A, URB1, UROS, USP20, USP6, UTS2, UVSSA, VARS2, VASH1, VDAC1, VDAC2, VEGFA, VGLL4, VLDLR, VPS11, VPS41, VPS4B, VPS53, VSIG10, VSX1, VWDE, WASHC1, WASHC2C, WDR18, WDR33, WDR45B, WDR6, WDR91, WEE2, WFDC3, WFS1, WHAMM, XKR9, XPO1, XPO7, XRRA1, YBEY, YEATS4, YJU2B, YLPM1, ZBED4, ZBTB12, ZBTB7C, ZBTB8A, ZC3H18, ZDHHC11, ZFAND2A, ZFP37, ZFP57, ZFYVE28, ZNF100, ZNF14, ZNF165, ZNF211, ZNF234, ZNF254, ZNF263, ZNF341, ZNF407, ZNF496, ZNF534, ZNF592, ZNF70, ZNF707, ZNF718, ZNF732, ZNF764, ZNF805, ZNF821, ZNF83, ZNG1A, ZP3, ZSCAN23, ZSCAN31, ZWINT
